Paper: PMC9822106 (part 1 of 178)
Source: Rummagene, which extracts columns of genes from supplementary tables. Genes are given as human symbols even where the study used another organism, and not in the table's order.

Column: pcbi.1010761.s009.xlsx-Table_S1_Imm_GEMs-rank1
Caption: patterns of each immune GEM among the CD45+ cells (Figs 1 and S2 and **S1 Table**)  The top 50 genes of GEMs from immune, epithelial, endothelial, and fibroblast cells.(XLSX)  Click here for additional data file
Genes (33): CXCL8, RPS27, GIMAP7, SPP1, ANXA1, TNFRSF18, IFI44L, LYZ, XCL1, GSN, KRT86, TNFRSF9, TSPAN13, JCHAIN, ISG15, IL7R, LMNA, BTG1, CHI3L2, SLPI, C1QC, STMN1, ENHO, TIGIT, FSCN1, DERL3, CCL5, FCGR3A, TYROBP, GZMK, SELL, GZMH, ID2

Column: pcbi.1010761.s009.xlsx-Table_S1_Imm_GEMs-rank2
Genes (32): CCR7, ZBTB32, FCER1A, MZB1, KRT81, CES1, CXCL13, LGALS1, NKG7, SRGN, MAL, CD79A, ITM2C, MS4A7, C1QA, CD8A, XCL2, IFI6, RGS1, ALDH2, LAMP3, PCLAF, FGFBP2, FBP1, FTH1, TMIGD2, TYROBP, PLAUR, TNFAIP3, LCN2, GNLY, TNFRSF4

Column: pcbi.1010761.s009.xlsx-Table_S1_Imm_GEMs-rank3
Genes (30): AQP3, ICA1, CTLA4, SPINT2, LYAR, FN1, GZMB, SERPINB9, IL1B, S100A9, SELL, TCF4, CCL5, RTKN2, CCR7, C1QB, ISG15, TNFRSF4, MZB1, S100A7, GNLY, PLBD1, NKG7, CD1C, PCNA, SMIM43, TNFRSF13B, MT2A, RGCC, GPR183

Column: pcbi.1010761.s009.xlsx-Table_S1_Imm_GEMs-rank4
Genes (34): PASK, CD9, RGS1, CD68, FPR3, CD79A, SPRR2D, CTSW, BATF, FABP5, MGST1, TXNIP, JCHAIN, SDC4, KLRC1, GAPDH, TYROBP, GZMA, CST3, JAML, TOX2, RPL3, TIMP1, KLF2, TYMS, FOXP3, POU2AF1, MARCKS, GZMB, TNFSF10, DUSP4, CLEC10A, BCL2A1, LGALS2

Column: pcbi.1010761.s009.xlsx-Table_S1_Imm_GEMs-rank5
Genes (34): MYO1F, AREG, KLRB1, GZMA, TNFSF13B, SPRR3, SELL, PLD4, IL2RA, HMGB2, FCER1G, CD79A, IER3, KIR2DL4, MX1, FOSB, CD8A, PKIB, RPL7, RAB13, LTB, NKG7, TRAF1, S100A6, GZMB, MCM7, TNFRSF25, CD8B, MS4A1, BIRC3, CPVL, RPS29, LRRC25, TMEM176A

Column: pcbi.1010761.s009.xlsx-Table_S1_Imm_GEMs-rank6
Genes (32): WFDC2, CD8B, RPL3, IFIT3, KLF2, TNFRSF18, HCK, PTP4A3, ITM2A, BHLHE40, TMEM176B, CXCL13, KLRD1, FCER1G, FTL, LEF1, PMAIP1, GPNMB, IL7R, CCL5, ANKRD28, CSF2RA, TIMP1, FOS, TIGIT, FOLR3, CD27, PTMA, GZMK, CKS2, AREG, LILRA4

Column: pcbi.1010761.s009.xlsx-Table_S1_Imm_GEMs-rank7
Genes (32): EAF2, S100A4, IFI6, S100A11, NR4A2, CD74, CST7, IFITM3, RPS3, FCGR3A, QPCT, CD27, PDCD1, MAD2L1, PLAC8, CSF2RA, GZMB, SPRR2A, BCL2L1, IFI44, NKG7, CTLA4, CHN1, PILRA, IRF8, COXFA4L3, APOC1, ZNF683, GSN, TOX, NDRG2, LTB

Column: pcbi.1010761.s009.xlsx-Table_S1_Imm_GEMs-rank8
Genes (32): GSN, DDIT4, SNX9, KLRB1, CDKN1C, NR3C1, TPD52, DUSP2, CREM, LY86, MARCKSL1, HOPX, KIR2DL4, JAML, ACTB, HMGB2, REL, IFIT1, MMP14, SCGB3A1, KLRD1, MS4A1, IFITM1, SIRPG, PLD4, RORA, CD79A, SLC2A3, SOD2, CCL4, CCR7, LST1

Column: pcbi.1010761.s009.xlsx-Table_S1_Imm_GEMs-rank9
Genes (33): CD33, GZMK, TNFRSF17, SPI1, ITM2C, RPL23A, FABP5, SAA1, TK1, NPDC1, CD74, CTSW, DENND2D, IFITM3, ACTB, FKBP11, MYC, ENTPD1, ACP5, KLRF1, SAT1, IRF7, CD79B, GZMM, ID3, SPOCK2, NFKBIA, ALOX5AP, RGS1, FOXP3, LGALS3, KLRC2, CCL19

Column: pcbi.1010761.s009.xlsx-Table_S1_Imm_GEMs-rank10
Genes (37): RUNX3, HCK, TSHZ2, RASSF4, APOE, KRT86, CD81, CST7, IL7R, APOBEC3G, ICOS, GPR183, JCHAIN, GZMA, CD8B, CEBPD, TRAT1, GSN, ACP5, ICA1, RPS3A, CTLA4, TXNIP, SLC7A5, FCER1G, ADGRG3, KRT17, CCL5, GCA, MEF2C, ACTB, RPS3, IFIT2, IRF7, NUSAP1, DUSP4, KLRC1

Column: pcbi.1010761.s009.xlsx-Table_S1_Imm_GEMs-rank11
Genes (33): PRF1, NAMPT, CAPG, FOS, PTMA, CMC1, DUSP2, IL2RA, KLRD1, TXN, HSH2D, HOPX, RPS29, PASK, XBP1, PLAC8, CD83, VSIG4, AXL, SERPING1, ICOS, RPS27, RPL23A, TUBB4B, LILRB2, C1orf162, IFNG, NFKBIA, APOBEC3A, CD27, NR3C1, RNASE2, SPRR2E

Column: pcbi.1010761.s009.xlsx-Table_S1_Imm_GEMs-rank12
Genes (33): CSTB, SOCS3, TYROBP, KLRB1, SPINT2, S100A12, SPRR1B, RPS29, TNFRSF18, FOSB, GZMA, SDC2, H4C3, FKBP11, CD27, PTMA, TCF7, TNFRSF1B, CTSC, MARCKSL1, ICOS, LGALS1, ENTPD1, SERPINF1, IL7R, ITM2A, OAS1, ABI3, RPS27, IDO1, FTH1, TYMP, TFRC

Column: pcbi.1010761.s009.xlsx-Table_S1_Imm_GEMs-rank13
Genes (33): PDCD1, RPS27, FKBP11, ALOX5AP, TMEM176B, MARCO, RPS29, PKIB, CD27, PIM2, RPL3, PPP1R14B, MAGEH1, GSN, MKI67, PLEK, KLRD1, HOPX, YBX3, SRGN, IFITM3, IL2RA, JAML, BTG2, TIGIT, TSHZ2, SOCS3, SH2D1A, CSF1R, TUBA1A, SAA2, CAPG, KRT81

Column: pcbi.1010761.s009.xlsx-Table_S1_Imm_GEMs-rank14
Genes (32): RPS27, GSTP1, RPL23A, LGALS1, FTH1, HES4, CAPG, ZBED2, RIPOR2, ANKRD28, AREG, C12orf75, GNLY, ANXA1, LST1, CCND2, RGCC, CTLA4, CXCL13, CDKN1A, CD14, IGFBP7, RPL7, DTHD1, S100A2, XBP1, CAPN12, LGMN, PTTG1, CD7, OAS2, CD27

Column: pcbi.1010761.s009.xlsx-Table_S1_Imm_GEMs-rank15
Genes (34): TCF7, CAPG, HOPX, DUSP2, NPDC1, GZMH, IFI30, CST7, FTL, MATK, LTA, CCDC50, DERL3, TACSTD2, TSC22D1, CD27, TMEM176A, EMB, LAT2, MX2, MYO1F, C12orf75, ITGAE, RGS1, PIM2, RPS3, MS4A4A, UBE2S, TNFRSF4, PLAC8, PDLIM1, JUN, RPS3A, CALHM6

Column: pcbi.1010761.s009.xlsx-Table_S1_Imm_GEMs-rank16
Genes (32): DUSP5, IGFBP2, RPS3A, MCM5, TREM2, FHIT, CHN1, CCL5, ALOX5AP, SELENOM, PMAIP1, CD40LG, MZB1, RPL3, BASP1, RNF130, SLC2A3, ID3, SPOCK2, RORA, IL21R, ITGB2, IFI27, TIMP1, POU2F2, CMC1, FKBP11, CDA, SAMD9L, MS4A6A, DUSP4, PAK1

Column: pcbi.1010761.s009.xlsx-Table_S1_Imm_GEMs-rank17
Genes (35): ITM2C, CTSS, LMNA, TOX, ITPR1, H2AX, CD52, ITGAM, CD247, SLC16A3, DNAJB1, ENTPD1, PIM2, UGCG, GADD45A, CSF1R, SLC2A3, TYROBP, KRT13, SOCS3, ID2, BASP1, MYO1F, ANXA1, PDLIM4, SELL, RIPOR2, ISG20, MEF2C, KLF2, CD8A, S100A11, ADAM28, PDCD1, FTH1

Column: pcbi.1010761.s009.xlsx-Table_S1_Imm_GEMs-rank18
Genes (36): CTSC, CD7, PLAC8, SOCS3, CCL4, TXN, GAPDH, ITGAE, NCF1, CCDC50, HSPB1, CCL20, CCL3, MCRIP2, TSHZ2, RPL7, NCF2, GBP1, MATK, XCL2, GZMH, ZNF331, CSTB, TBC1D4, MAP3K8, LGALS3, TUBA1B, CENPM, FCGR3A, CLIC3, FTH1, SH2D1A, RPS3A, BTG1, VCAN, TMIGD2

Column: pcbi.1010761.s009.xlsx-Table_S1_Imm_GEMs-rank19
Genes (34): GCNT1, GIMAP7, KCNK6, GNLY, LILRB4, TNFRSF18, PMCH, DAPP1, CD52, TGFBI, GZMK, PTMA, KRT19, NR3C1, LY96, PBXIP1, RPS3A, CENPW, OAS3, SPN, MYADM, NDRG2, FCRL5, SRGAP3, FGFBP2, FPR1, BANK1, ACTB, CTLA4, TXK, PLA2G7, RPL7, KLRG1, SIT1

Column: pcbi.1010761.s009.xlsx-Table_S1_Imm_GEMs-rank20
Genes (32): ITGAM, TRAT1, CD59, CCL4, CD55, KCNN4, SCGB1A1, B3GNT7, JUNB, SRGN, LYN, PTGER4, PMP22, LTB, ID2, GSTP1, BATF, ARMH1, ALOX5AP, TUBB, PHACTR1, AIF1, SERPINB9, PRF1, ITGB2, RNASE6, CMPK2, TNFRSF25, CD79B, TCF7, TIGIT, GAPDH

Column: pcbi.1010761.s009.xlsx-Table_S1_Imm_GEMs-rank21
Genes (33): TRAT1, ALDH2, HSPB1, ACTB, LAIR2, MSRB1, IL2RB, FANK1, TCF7L2, CTSZ, DUSP1, RGS1, SLC2A3, LILRB4, IRS2, KLRB1, FOSB, CALHM6, FES, RPL7, KLRC2, BASP1, FTL, BATF, GZMM, RPS29, CXXC5, SPOCK2, BIRC3, PLAC8, KPNA2, CNFN, CD3G

Column: pcbi.1010761.s009.xlsx-Table_S1_Imm_GEMs-rank22
Genes (35): TOB1, SRGN, RSAD2, SPP1, KLF2, PECAM1, SPON2, PMAIP1, CD52, CD86, PLPP5, CSF3R, CAPG, SARDH, NPC2, GZMM, FTH1, BCAT1, POU2F2, ENTPD1, KIF22, ALOX5AP, GAPDH, ITGA1, TNFRSF4, PGD, ANXA1, SPIB, CCL20, THADA, BIRC3, LDLRAP1, TNFSF10, APOC1, KLRB1

Column: pcbi.1010761.s009.xlsx-Table_S1_Imm_GEMs-rank23
Genes (30): GPA33, TNFRSF1B, PHLDA1, RPS27, DUSP4, HOPX, TNFRSF17, GZMM, GIMAP7, BIRC5, TYMP, GRN, HSPB1, CXCR3, CD3G, SOX4, BIRC3, PIK3R1, FABP5, CRCT1, IL10, TRAT1, ITM2C, CFP, FCGR2A, ID2, IL32, TMPRSS6, S100A8, CD69

Column: pcbi.1010761.s009.xlsx-Table_S1_Imm_GEMs-rank24
Genes (34): IL1R2, SRGN, TYMP, GPAT3, ACTB, SMCO4, TXNDC11, SPI1, ZEB2, CTSC, VIM, TIGIT, JSRP1, PRDM1, S100A6, PASK, PPP1R14B, GADD45B, FGL2, LDLRAD4, TUBA1B, CD2, S100P, EOMES, PLAC8, DUSP1, CD36, ATM, TRABD2A, LMNA, ALDH2, PGM2L1, SAMD9, MATK

Column: pcbi.1010761.s009.xlsx-Table_S1_Imm_GEMs-rank25
Genes (34): KRT6A, IL7R, HMOX1, RNASE1, IFITM1, TC2N, PTMA, CST3, SEL1L3, GABARAPL1, S100A4, BLK, SLC16A3, MYO1F, VIM, IGSF6, VNN2, SH3YL1, LY96, LTB, FURIN, CCL4L2, LAG3, MAL, SH3TC1, MCM3, CD96, CACNA2D3, GADD45B, S100A6, CXCR6, RAB9A, CHI3L2, IRF8

Column: pcbi.1010761.s009.xlsx-Table_S1_Imm_GEMs-rank26
Genes (31): LGALS1, RETN, RGS1, BIRC3, LPAR6, KLF2, NCAM1, SH2D2A, ENTPD1, LMNA, CREM, C12orf75, UBE2C, APP, SDC1, NT5C3A, CMC1, DENND2D, SERINC5, TYMP, GLIPR2, BLVRB, NCR3, ARL4C, CSTB, SAT1, VIM, SLC11A1, CD40LG, CXCL1, IFI30

Column: pcbi.1010761.s009.xlsx-Table_S1_Imm_GEMs-rank27
Genes (33): CD6, SERPINF1, FOSL2, AIF1, PTGER2, CD247, FTL, ACP5, RGS2, P2RY8, HAVCR2, UNC119, TOP2A, PLPP5, SAMSN1, NCOR2, TSHZ2, MS4A7, MRC1, H2AZ1, JAML, ITM2A, NFKBIA, MCEMP1, CSF1, CD3G, CAPG, TNFSF13B, IFITM10, LAIR2, CST7, AGR2, LYAR

Column: pcbi.1010761.s009.xlsx-Table_S1_Imm_GEMs-rank28
Genes (29): SIRPG, CAPG, ITM2A, RGS1, RPS3, JCHAIN, SOX4, KLRF1, GNG7, CCL3L3, S100A9, SLC7A7, CD79B, SELL, H1-2, IER5, FCMR, G0S2, BASP1, PIM2, VIM, LMNB1, SPRR2F, PRF1, RNASE6, TMIGD2, LEF1, DUSP5, WARS1

Column: pcbi.1010761.s009.xlsx-Table_S1_Imm_GEMs-rank29
Genes (31): ANKRD28, PTGER4, CYP1B1, SLC7A5, FES, APOE, TUBA1C, S100A6, SRGN, C1orf162, CXCL3, DUSP4, CLEC5A, PIM2, NAAA, GBP5, CD40LG, CD79B, SLC27A2, ITM2C, GRN, GPR183, HBB, BCL11A, CST7, RGS1, PRKCA, KLRC2, BTG2, LGALS1, FBLN7

Column: pcbi.1010761.s009.xlsx-Table_S1_Imm_GEMs-rank30
Genes (32): TXNDC11, ST8SIA1, SAT1, CTSD, CENPF, SMCO4, POU2F2, XBP1, TNFRSF25, CD6, KRT86, DUSP2, NBL1, REL, DUSP1, CYBB, DUSP23, BTG1, FOS, IRS2, RGS1, HERC5, CLDN4, PBXIP1, TYROBP, IFRD1, TUBA1B, S100A6, GSTP1, CD1D, CCL4, CD38

Column: pcbi.1010761.s009.xlsx-Table_S1_Imm_GEMs-rank31
Genes (35): AQP3, SMCO4, KLF2, CD4, SIT1, TNFRSF4, TGFBI, SPI1, CD68, IER2, TXNIP, GAPDH, HELLS, PLAC8, ITGAE, IGFBP4, CD74, NINJ2, CAMK4, SMPD3, KRT16, ACP5, TOB1, GSTP1, BTG1, LAT2, CST7, LTB, PHLDA2, ITGB2, ISG20, SPON2, SAMSN1, CKAP4, NCF4

Column: pcbi.1010761.s009.xlsx-Table_S1_Imm_GEMs-rank32
Genes (35): PPP1R14B, ZNF683, FCER1G, STMN1, MT2A, CTSC, STAT4, ALDH2, CDKN2D, TUBA1B, CD74, CTSZ, IL10RA, PTGER2, CLEC2D, S100A9, GPX1, REL, NCR3, TBC1D4, GPR183, TENT5C, OASL, RPL3, GFOD1, NFKBID, CPM, ELF3, CRTAM, PLAC8, S100A4, CDKN3, PRDX1, CD14, ID2

Column: pcbi.1010761.s009.xlsx-Table_S1_Imm_GEMs-rank33
Genes (31): STAT2, LTB, CD3G, SPOCK2, FKBP11, RPL3, RPS3, SLC16A3, LY86, APOBEC3A, CAPG, LMNA, DUSP1, MEGF9, DDIT4, LBH, GLIPR2, ADGRG1, SCX, LEF1, EBI3, RHOB, LGALS3, NPC2, ID2, CTSB, S100A11, FABP5, CD6, B3GNT2, CXCL8

Column: pcbi.1010761.s009.xlsx-Table_S1_Imm_GEMs-rank34
Genes (37): CTSW, MAP1LC3A, HTRA1, CD3G, RRM2, RPL23A, IL1R2, HVCN1, SEMA4A, CD83, ANXA1, CD74, JUN, GAPDH, MYO1F, CDC42EP3, POU2F2, TUBB, PMAIP1, TXNIP, ID2, MMP9, DUSP23, TPD52, ACP5, NPC2, BTG1, SIRPG, RPS3A, RORA, BASP1, DUSP6, NCOR2, PERP, RNASE6, CAVIN3, H2AZ1

Column: pcbi.1010761.s009.xlsx-Table_S1_Imm_GEMs-rank35
Genes (30): TXNIP, MDFIC, RGS1, SAT1, CTSZ, GAS6, CDKN1A, EMP1, RESF1, CDK1, FCGR3A, CREM, CCL3, TNFRSF18, WARS1, PSAP, LY86, PTGER2, IL32, MAL, TXK, TRAT1, RBP7, CD69, IFNG, SLCO2B1, RUNX3, ITM2A, TAGAP, ICOS

Column: pcbi.1010761.s009.xlsx-Table_S1_Imm_GEMs-rank36
Genes (35): HACD4, LTA4H, TNFAIP2, TC2N, CCL5, FCN1, ISG20, PHLDA1, S100A8, ADTRP, SH2D2A, HOPX, GPX1, RGS1, CST3, MT2A, IFNG, H2AZ1, GSN, RPS29, PTTG1, TNFAIP3, PI3, IKZF3, ITGB2, AREG, CALHM6, RGS16, TNFRSF1B, TUBB, CMC1, JUN, RPS27, CD79B, BST1

Column: pcbi.1010761.s009.xlsx-Table_S1_Imm_GEMs-rank37
Genes (35): CD28, LEF1, CXCL16, KCNN4, GIMAP7, CD2, FGR, ARL4C, PGM2L1, CCND2, IL2RB, SAMD9, IL3RA, ORAI2, SIT1, ACTB, MSI2, UPP1, KLRC2, CD86, MATK, KIF20B, RGS1, MYD88, S100A8, ZNRF1, S100A11, CD7, MEF2C, NAIP, FTL, CKLF, HSP90AA1, TCF4, RUNX3

Column: pcbi.1010761.s009.xlsx-Table_S1_Imm_GEMs-rank38
Genes (36): FASLG, TCF4, FCRL6, BEX3, CXCL2, IL10RA, TIGIT, SERPING1, ATP8B4, BIRC3, ACTN1, CHN1, SH2D2A, CDKN2D, CCR1, GPR183, ARL4A, ARL4C, IL2RB, GZMA, MNDA, CD70, PTMA, FGR, TNFAIP3, FOS, RAB27A, PRDX1, GRN, GADD45G, CEBPB, ENTPD1, VIM, YBX3, LGALS3BP, TACC3

Column: pcbi.1010761.s009.xlsx-Table_S1_Imm_GEMs-rank39
Genes (28): FCER1G, CD2, POU2AF1, CCL2, ATG2A, TIMP1, ATM, SAT1, ACOT7, IER3, CFP, ANKRD28, GNLY, SIRPG, RGS2, LILRA1, RCSD1, CORO1C, RPS29, BLNK, ACP5, ZNF385A, IFI44L, IL4I1, ADAM19, SOCS3, GRN, LYST

Column: pcbi.1010761.s009.xlsx-Table_S1_Imm_GEMs-rank40
Genes (37): KLF4, ZNF331, NFKBIA, GZMB, ABHD17A, GSTP1, AURKB, STAT4, PSAP, TRAT1, CCL4, CRTAM, JUNB, HS3ST3B1, PDCD1, TUBB6, IL17RA, CTSL, IFI27, SATB1, GZMH, NCF4, PLK2, CCR7, TBCD, CD86, RGS16, IFIT2, SORL1, TXN, ZBP1, GPX1, PTMA, CD96, LYST, PHACTR1, USF1

Column: pcbi.1010761.s009.xlsx-Table_S1_Imm_GEMs-rank41
Genes (36): CD74, ZNRF1, PATL2, JUN, BCL2A1, SIRPG, SYTL3, ADAM28, TOB1, EGR1, PDLIM4, NBL1, GATA3, JAML, TIMP1, NFKBIA, CCDC32, SEL1L, GPX1, VPREB3, HOXB2, LYAR, IL1RN, MARCKS, REL, USP18, MYBL1, DNASE1L3, STMN3, CD69, CCL4L2, PPP1R14B, TYMP, ATAD2, RPL23A, PCID2

Column: pcbi.1010761.s009.xlsx-Table_S1_Imm_GEMs-rank42
Genes (34): PRDX1, SMC1A, LYZ, NR4A1, TSPYL2, SAMD3, SERPINA1, MAL, GCHFR, ENTPD1, NMB, ZSCAN18, CD7, CKLF, ABI3, RPL7, LGALS1, ISG20, KLRC1, SCIMP, CADM1, CCL4, CD2, ITGB2, UNC119, SRGN, C1orf162, CD74, LTA4H, HSP90AA1, SAMSN1, SLC40A1, CRTAM, STMN1

Column: pcbi.1010761.s009.xlsx-Table_S1_Imm_GEMs-rank43
Genes (36): PTPN22, IFITM3, MYO1F, ARMH1, PIK3R1, GAS6, CEBPB, TXN, PHLDA1, FTL, ID2, S100A9, IRAG2, KLRG1, SLC11A1, TUBA1A, CD70, CTSB, TENT5C, IL36G, NIBAN1, IER2, BANK1, GCH1, SAT1, RASGRP3, CD40, HPGD, GNA15, ICOS, ISG15, MAFB, CCL22, C12orf75, PAK1, CD33

Column: pcbi.1010761.s009.xlsx-Table_S1_Imm_GEMs-rank44
Genes (34): CHI3L2, IFI30, GCA, FCMR, MYC, CEBPD, EPHX2, SELL, GRN, TUBB4B, SPRY1, RGS1, CD7, CXCL10, MATK, CAPG, ITM2A, CD4, MAGEH1, MIDN, HSPA1A, TIAM1, CD40LG, HNMT, NCF1, ATP1B3, TYMP, JUNB, LAT2, S100A4, PECAM1, CD2, CKLF, PRSS23

Column: pcbi.1010761.s009.xlsx-Table_S1_Imm_GEMs-rank45
Genes (36): NAMPT, ITGB2, THBS1, CDKN2D, TNFSF10, APOBEC3C, CCNA2, ARL4C, KLRB1, EML4, FCGR2B, METTL8, SAMSN1, CD52, HSP90AA1, NPC2, ENG, TENT5C, CD19, CST3, CD247, GIMAP6, TXN, NCOR2, MYO1F, SELL, IL1R1, GIMAP7, CD9, TIMP1, SERP2, CTSB, PILRA, MARCKS, MFGE8, GLUL

Column: pcbi.1010761.s009.xlsx-Table_S1_Imm_GEMs-rank46
Genes (36): RAB27A, APOBEC3G, ITM2C, PTCRA, SAMSN1, PRDX1, CD79B, RPA1, JUN, CD3G, SYNE2, S100A4, SAT1, TLR10, SPRY1, PARP8, TBCD, USP10, LY96, FXYD3, DTX3L, VIM, LIPA, TNFRSF8, AIF1, EML4, TNFRSF13C, CEBPB, CYSLTR1, SOCS1, BEX2, NCF2, FCGR3A, CD52, KDM6B, KCTD12

Column: pcbi.1010761.s009.xlsx-Table_S1_Imm_GEMs-rank47
Genes (37): BTLA, TBXAS1, RAB27A, DGKA, RNASE1, H2AZ1, CD38, CAPG, MNDA, HDAC7, KLF2, SLA, LAIR1, FBXL5, IL1R2, RPS3A, STAT4, DAPP1, RNF130, CD59, PMAIP1, FTH1, WHAMM, CFD, ACTN1, MX1, ARL4C, PSCA, CCL3, CDKN1A, LAYN, SMCHD1, TSHZ2, CEP57, SIT1, SELL, FTL

Column: pcbi.1010761.s009.xlsx-Table_S1_Imm_GEMs-rank48
Genes (36): RGL4, STAM, G0S2, SPOCK2, IRF8, TENT5C, REL, TBC1D4, S100A9, TUBB, TNFAIP2, CD247, SPINT2, C1orf54, TXNIP, KLRB1, S100A6, GALNT2, F2R, TNFSF4, GPR65, ACSL1, CD55, S100A13, C1QA, BATF, CCNB2, MTSS1, C12orf75, ANKRD28, CD4, JUNB, PNOC, RPL23A, MS4A6A, ID2

Column: pcbi.1010761.s009.xlsx-Table_S1_Imm_GEMs-rank49
Genes (37): LACTB, CXCL8, CAPG, TIAM1, ALOX5AP, CXCR3, RNF125, SRGN, ITM2A, TUBA1B, CD300E, PRKCH, IER3, RPS3, CD5, ETS2, MX2, TNFSF13B, DDIT4, CDC20, GSTP1, CTSD, PDK1, CUX1, ARMH1, CLIC3, BCL2, CD6, CTSS, ISG20, GRN, CD8A, PLAC8, LAIR2, CD68, MARCKS, S100A8

Column: pcbi.1010761.s009.xlsx-Table_S1_Imm_GEMs-rank50
Genes (35): RDH10, CLEC10A, CD68, CD5, GNLY, ZC3H12A, CITED2, TUBA1B, MT2A, CD69, AP1S2, PSAP, CREB5, SAMSN1, ZNF683, SPINT2, DUSP10, PID1, PRKCH, PIGR, ZC3H7A, AFAP1L2, CPNE5, TC2N, GSTP1, IL2RB, SLA, PRMT9, SCT, ATP1B1, C19orf38, S1PR5, ACAA2, HES4, PBXIP1

Column: pcbi.1010761.s009.xlsx-Table_S1_Imm_GEMs-rank51
Genes (37): LY86, SIRPG, NFE2, LTB, C1orf21, H2AZ1, PDLIM1, ACP5, HMGB2, APOE, GIMAP6, LAG3, SMCO4, BTG1, GRN, KIAA0319L, S100A12, DUSP10, CTSC, PTP4A3, JUN, EEIG1, FAM111A, RPL3, S100A11, IKZF3, PRCP, ASAH1, DUSP4, CCL4, RTKN2, TNFRSF9, MS4A4A, LILRB4, NAB1, RASGRP3, GATA3

Column: pcbi.1010761.s009.xlsx-Table_S1_Imm_GEMs-rank52
Genes (30): EMB, ICOS, BNIP3L, FOSB, SCPEP1, CCL3L3, WDR76, GAPDH, SEMA4A, CD55, SCIMP, CFP, GM2A, PSAP, TESC, ANPEP, CPNE7, LYST, GZMM, CD28, METTL8, ST6GAL1, PYHIN1, TYROBP, AOAH, CLEC2D, AIF1, VCAN, S100A11, GRAP2

Column: pcbi.1010761.s009.xlsx-Table_S1_Imm_GEMs-rank53
Genes (36): TYMS, TXN, LMNA, PTGER4, NAMPT, LILRB3, TPM2, STAP1, SMIM14, MAGEH1, CLEC2D, PRDX1, NELL2, APMAP, PLEK, TAGAP, GAPDH, DDX60L, SCPEP1, NCF1, HSPB1, SLC9A9, RAB37, NFKBIA, SH2D1A, TMED5, ADA, DDHD1, CSF2RA, CLEC4E, ID2, CD160, CST3, NUPR1, CTLA4, SLC7A7

Column: pcbi.1010761.s009.xlsx-Table_S1_Imm_GEMs-rank54
Genes (34): CXCR3, IFI27, CCR1, SAMSN1, CRADD, ITGA1, PMAIP1, ENTPD1, PIM2, TNFRSF9, DBF4, CD200, IER2, LYST, NSG1, DUSP1, RORA, POU2AF1, ITGB2, CPVL, IFI6, NIBAN1, ITGAX, HSP90AA1, GPX1, ZEB2, BTG2, LIPA, FOSB, CD2, CITED2, RNF130, CD9, CD55

Column: pcbi.1010761.s009.xlsx-Table_S1_Imm_GEMs-rank55
Genes (36): MIS18BP1, NFKBIA, DAB2, XCL2, CTSZ, CD3G, NINJ2, CDK6, MT2A, SLA, RUNX3, SAMD3, LGALS3, FCGR1A, FTH1, NPC2, NACA2, MPEG1, CITED2, BCAS4, ARID3A, IER2, CAMK4, DUSP10, LILRB4, H4C3, TNFSF14, BPIFB1, ISG15, GZMH, TSPYL2, MAP1LC3A, CST7, SIT1, NKG7, GBP5

Column: pcbi.1010761.s009.xlsx-Table_S1_Imm_GEMs-rank56
Genes (35): CTLA4, GPX1, LTB, SOX4, LAG3, PDLIM1, RPL3, PNOC, XCL1, CSTB, TUBA1B, CD4, ZEB2, ICA1, RPL7, FOSB, PGD, IFITM1, TMIGD2, CRIP2, PADI4, C3AR1, MAP3K8, LAIR2, GFOD1, SUZ12, MALT1, CD8A, CSTA, RNASE6, VMO1, CXCR6, GSTP1, PLAC8, SOCS3

Column: pcbi.1010761.s009.xlsx-Table_S1_Imm_GEMs-rank57
Genes (34): JUNB, TUBA1A, CD22, GPX1, CD7, PLEK, CTSD, TUBB4B, SAT1, ARL4C, CD200, CSTB, IGFBP4, MT1E, DAB2, PBXIP1, IRF2BP2, RIPOR2, FGR, CD69, PDZK1IP1, DERL3, NUP214, CXCL9, SRGAP3, CPVL, COL6A2, TIFA, PFKFB3, IRF9, PTMA, SPN, GADD45A, PATJ

Column: pcbi.1010761.s009.xlsx-Table_S1_Imm_GEMs-rank58
Genes (33): RGCC, HSPB1, ACTB, ABI3, BLVRB, CD96, HCK, SAMSN1, CKLF, RPL7, CLNK, TUBA1B, CST7, HSP90AA1, ITGB2, ELMO1, TREM1, FOS, LTA4H, CAMK4, CTSD, IFI6, TSPAN13, FGL2, SLC15A4, DDIT4, ARHGAP11B, SIGLEC10, UNC119, LY96, XBP1, METTL8, ALOX5

Column: pcbi.1010761.s009.xlsx-Table_S1_Imm_GEMs-rank59
Genes (30): NABP1, SLC31A2, EED, PRDX1, ITM2A, LY96, REL, FCMR, STXBP2, GSTP1, NR4A2, ARHGAP18, PLBD1, IL6R, CCR1, CD69, PAQR6, SLAMF7, DUSP4, CXCL2, KLRC1, GBP5, GABARAPL1, CSTA, CTSD, NKG7, ASPM, RPS3, SAT1, ZEB2

Column: pcbi.1010761.s009.xlsx-Table_S1_Imm_GEMs-rank60
Genes (35): SLC7A7, CPNE5, CD2, ITGAE, NR3C1, GPR82, ARRDC2, ADAM28, TXN, CTSD, MSMB, FABP5, MT1F, HVCN1, CPEB4, LY96, WDR54, CD6, APBA2, S100A9, MMP12, NECTIN2, RGS1, APOL3, CKLF, CLEC2D, BTG1, MARCKSL1, ANXA1, TRAT1, CCR2, TBX21, FCRL3, DNAJB1, UXS1

Column: pcbi.1010761.s009.xlsx-Table_S1_Imm_GEMs-rank61
Genes (37): APMAP, PRF1, GNA15, AIF1, UPP1, GRN, CD3G, SPOCK2, S100A8, GAPDH, CTSL, CAMK1, ATF7IP2, CKLF, KLRG1, PYHIN1, PSAP, IL4I1, CKAP2, SERPINI1, GPR183, TESPA1, CCND2, ADGRG3, TSPYL2, ELL2, MBOAT7, XBP1, CPPED1, HELZ2, LYPLAL1, GPR171, H2AZ1, PRDM1, GLIPR2, TXK, RPS3A

Column: pcbi.1010761.s009.xlsx-Table_S1_Imm_GEMs-rank62
Genes (36): PTTG1, ADAM28, IL6, CALHM6, ABHD17A, SH2D1A, SORL1, RNASE6, STXBP2, SH2D1B, TBXAS1, STAT4, CCL3L3, FABP5, EDEM1, ARSA, CMTM8, RPS3, CTSZ, CDKN2C, CD7, GPNMB, AP1S2, FCRLA, SAMSN1, RPL3, NCOR2, CTSD, ITGAX, P2RY8, TIMP1, IRF2BP2, LGALS3, SCO2, TYMP, NR3C1

Column: pcbi.1010761.s009.xlsx-Table_S1_Imm_GEMs-rank63
Genes (30): ICOS, INSIG1, BEX3, CCPG1, SOCS1, RORA, UBR4, ZNF385A, NR4A2, GNA15, ANXA1, GADD45B, CDCA7, SRGAP3, NPC2, IGSF6, IL6R, CSTB, TMEM176B, FUT7, PRF1, NABP1, LMCD1, DUSP2, IFI44L, RCSD1, ADM, TXNIP, ALOX5AP, ARL4C

Column: pcbi.1010761.s009.xlsx-Table_S1_Imm_GEMs-rank64
Genes (33): RPS29, CD68, SLC20A1, DUSP1, IL2RB, KRT86, SLC25A37, TIMP1, CITED2, HSH2D, NR3C1, TNFRSF25, SIT1, PRDM1, COXFA4L3, S100A6, PRDX1, RORA, CCL22, GAS6, ITGAE, TCL1A, AOAH, ATP1B3, MS4A6A, ISG15, CTSW, ASAH1, H2AZ1, ADA2, IKZF2, STAG3, NKG7

Column: pcbi.1010761.s009.xlsx-Table_S1_Imm_GEMs-rank65
Genes (36): N4BP3, SERINC5, CFD, CD163, GZMM, DDX60, SLC25A45, GLUL, ZBTB38, MAGEH1, CAMK1, CTSW, RPS27, CD302, GALNT2, SMARCA2, IGFBP7, BLK, PTGDR, MYLIP, TBC1D4, JUN, NR3C1, CCNB1, PKIG, CXCL17, CD247, FBP1, CTSB, MT2A, PLEK, HAVCR2, LGALS3, CAPG, ANXA1, MEF2C

Column: pcbi.1010761.s009.xlsx-Table_S1_Imm_GEMs-rank66
Genes (38): LAPTM4A, HSP90AA1, ARHGAP18, NHSL2, LDLRAD4, IL32, PHLDA1, ALDOC, CD4, CSTB, RGS1, CKLF, TUBA1A, TCF4, TXN, LYN, SRGN, CHMP7, TNFSF8, IL4R, CYBB, PRKCB, CCL3L3, ZBP1, HSPB1, GLIPR2, CCR6, H1-2, ISG20, ARL4C, TNFRSF18, OAS1, ISG15, RPL23A, IRF7, ADAM19, BCL2, TUBA1B

Column: pcbi.1010761.s009.xlsx-Table_S1_Imm_GEMs-rank67
Genes (31): HDAC9, ELL2, PRDX1, ANXA1, CLEC7A, XBP1, JUNB, ZEB2, BHLHE40, IDO1, LETMD1, IL7R, S100A8, APMAP, ADA, RNF125, LRRC32, CD247, RIPOR2, CD2, ARHGAP24, CSF3R, TESPA1, CTSB, WIPF3, CX3CR1, CD4, TNFAIP3, NUP107, TIE1, CCL5

Column: pcbi.1010761.s009.xlsx-Table_S1_Imm_GEMs-rank68
Genes (32): OXNAD1, CTSS, MS4A7, GATA3, SATB1, MS4A4A, RPS29, IFI44L, PRPS1, RUNX3, CD81, CCL4L2, MGST2, C12orf75, CXCL16, FCGR2B, CTSC, ASGR1, ATP2B1, PRDM1, OASL, TBC1D4, PBXIP1, NR4A1, BTG1, OAS1, TUBB, GADD45B, CD19, IRF7, JAML, RPS27

Column: pcbi.1010761.s009.xlsx-Table_S1_Imm_GEMs-rank69
Genes (35): MPRIP, TAGAP, SNAP47, FHIT, APOBEC3G, PARP12, TIFA, HP, NR4A2, IL1RN, FTL, BCAS4, F5, PDE4D, GRN, POU2F2, SOD2, NCF4, ID3, MYADM, FAM110A, DUSP2, IER5, SERPINA1, IKZF3, CD59, H4C3, CD14, IFITM1, C1orf162, MX1, GSTP1, NFKB1, C3AR1, XPO1

Column: pcbi.1010761.s009.xlsx-Table_S1_Imm_GEMs-rank70
Genes (34): TUBA1B, ID1, LST1, JAKMIP1, RPL7, SLAMF1, TUBB, APOBEC3G, CFAP20, RGS2, VIM, EPHA1, CD5, GSTP1, MMP9, RORA, ANXA1, PTMA, H4C3, P2RY8, PRDM1, TNFAIP3, LILRA5, HEXIM1, KLRC1, CEBPD, IRAG2, SDC4, HSP90AA1, PRDX1, STMN1, NCF4, IFITM1, HSH2D

Column: pcbi.1010761.s009.xlsx-Table_S1_Imm_GEMs-rank71
Genes (34): ERN1, LAYN, XBP1, ABHD17A, CTSB, UPP1, GADD45A, DRAXIN, FUT7, IFITM3, CAPG, HSP90AA1, CLEC4D, MRPL10, PSAP, NFATC2IP, TIMP2, FKBP11, SAMSN1, PER1, CTSD, ZBTB32, TXN, CD40, CD86, PTPRS, NMB, SORL1, FOS, RPS3A, ITGB2, CD24, NGLY1, LGALS3

Column: pcbi.1010761.s009.xlsx-Table_S1_Imm_GEMs-rank72
Genes (34): NR4A2, HOPX, CCDC88A, CCDC50, CORO7, RIGI, GADD45B, CKS2, SPOCK2, P2RY13, CD27, TUBB, IFITM10, CREM, MAP1A, CTSC, RESF1, BIRC3, FOS, SPINT2, ATP2B1, IL1B, ATXN1, ACTB, SYTL3, TCN2, CD6, IER2, UBE2S, TBC1D4, MGST2, TUBA1A, CRISPLD2, OXNAD1

Column: pcbi.1010761.s009.xlsx-Table_S1_Imm_GEMs-rank73
Genes (35): APOBEC3G, SERINC5, CD74, PRDX1, AHI1, CD36, HPGD, FTH1, TMEM273, ORAI2, CCDC141, NABP1, LTB, TBCD, C1QA, CEBPB, RGS18, SEL1L3, ZAP70, PCED1B, GPR171, ASB2, KLF2, PPP1R14B, PTPRE, GAPT, CUL9, SPI1, ABHD17A, HACD1, COXFA4L3, PLAU, CD68, ALOX5AP, NAMPT

Column: pcbi.1010761.s009.xlsx-Table_S1_Imm_GEMs-rank74
Genes (37): MEF2C, SPINT2, C1orf162, DUSP5, PPP6R1, HCK, CDA, PRKCB, SPIB, GPX1, TESC, MT2A, IVNS1ABP, RGS2, CREM, PXN, TXN, RGCC, LYPD2, BATF3, SNX9, NFKBID, TYMP, ABHD2, SARDH, SLC38A10, LILRB2, CDKN1A, CD96, SLC7A7, GZMM, JCHAIN, CD74, VIM, NHSL2, LGALS3, PTGER4

Column: pcbi.1010761.s009.xlsx-Table_S1_Imm_GEMs-rank75
Genes (35): CXCR6, C1QB, CD24, DUSP1, HMGB2, SLC2A6, RNF125, CD247, SPINT2, IL1B, SIRAL2, CUL9, SCPEP1, MYD88, CCDC88A, SRRT, H2AZ1, PLCG2, IL2RB, IL10RA, NCF1, AQP3, ASCL2, SOX4, CD7, TNFRSF13C, SPI1, CCL20, CD69, CBLB, TNFAIP3, LAPTM4A, CLN8, NFKBIA, TCF7

Column: pcbi.1010761.s009.xlsx-Table_S1_Imm_GEMs-rank76
Genes (36): MYC, SIGLEC1, JUNB, THADA, SOD2, PTPRE, STAB1, IL32, LTA4H, SRGAP3, ISG15, SOCS1, ZNRF1, OAS1, PRDM1, RFLNB, MYLIP, XCL2, RNF144B, CXCL10, MT2A, MPEG1, SNX10, TGFBI, IKZF3, CCL4, CRIP2, MSI2, JAK3, ID2, GPX1, PDLIM1, H2BC21, KCNN4, IL2RB, PRKD3

Column: pcbi.1010761.s009.xlsx-Table_S1_Imm_GEMs-rank77
Genes (38): CST3, RND3, ASAP1, SRGN, DUSP2, SOCS3, FUOM, FCRLA, CD52, BIRC3, TXN, TIGIT, SLA, CLEC4C, CSTA, ASAH1, BCAT1, AKNA, ST6GAL1, RECQL, LMNA, BTG2, SP140, CD9, TUBB, AXL, TMEM176A, LAIR2, RAB3D, PCNA, CTSB, CD300A, ITGAE, ERN1, FAS, CD59, TNFRSF9, ARL4C

Column: pcbi.1010761.s009.xlsx-Table_S1_Imm_GEMs-rank78
Genes (35): PLEK, IER2, TMEM273, CTSC, SIT1, GRN, TIGIT, CD40, CNTRL, LAPTM4A, TSPAN4, SNX20, RRAS2, SGK1, TUBA1A, CD5, CEACAM5, PTPRE, RPL23A, ALOX5AP, CHMP7, MARCKS, SCO2, TNFSF13B, ORMDL3, SLC11A1, RETREG1, IRAK3, NIBAN1, RUNX3, GPR183, CD4, ASAH1, CD96, ZNF467

Column: pcbi.1010761.s009.xlsx-Table_S1_Imm_GEMs-rank79
Genes (36): PSAP, ADA2, SPNS3, HSP90AA1, CD74, YBX3, IRF7, GNG4, S100A12, PMAIP1, CLEC2D, CD59, FGR, NFKBIA, CCL3, NCOA7, AQP3, SQLE, NEU1, GSN, PRDX1, MAP2K7, CD14, SERPINB9, RBM14, BNIP3L, TUBA1A, IL4I1, USP10, CD247, TNFRSF25, CXXC5, CLIC3, APOBEC3G, STX11, ANKRD44

Column: pcbi.1010761.s009.xlsx-Table_S1_Imm_GEMs-rank80
Genes (35): KLF10, RASGRP1, PTGER4, IER2, IGSF6, ASB2, SERPINA1, CD247, LSR, JUNB, NR4A1, INPP4B, LGALS3BP, LIMA1, MAL, SLAMF7, FUOM, HSPA1B, AP1M1, AGFG1, ORAI2, C1orf162, NCF1, NCR3, IRF2BP2, FSD1, XCL1, P2RY11, SPINT2, GPR183, TNFSF10, ZNF282, BEX2, TUBA1C, RUNX3

Column: pcbi.1010761.s009.xlsx-Table_S1_Imm_GEMs-rank81
Genes (35): UAP1, CD69, JUNB, PCIF1, NPC2, IRF2BP2, DDIT4, TNFAIP3, MT2A, MARCKSL1, CD247, ACAT1, CD4, ITGB2, SAMD9, HSPH1, SELL, LAYN, CCNG2, APBA2, GRAP2, RHOB, ABI3, KCNK6, CD24, LILRB1, STMN3, PYHIN1, CNPPD1, TXK, CD86, IFI6, SLA, DENND6B, FCGR2B

Column: pcbi.1010761.s009.xlsx-Table_S1_Imm_GEMs-rank82
Genes (35): NFATC1, RB1, FOS, RFTN1, LGALS3, KLF4, LTA4H, HSPB1, CD59, EML4, FBLN5, HSP90AA1, LGMN, LGALS1, NFAT5, FKBP11, HLX, BEX3, FUT7, HPS1, MT2A, CSF1R, EREG, TCF7, IL2RB, GNAQ, SH2D2A, KLRB1, MEI1, PRKCB, GLUL, NCF2, MMP12, IL12RB1, SLC31A2

Column: pcbi.1010761.s009.xlsx-Table_S1_Imm_GEMs-rank83
Genes (35): TUBB, LGALS1, TENT5C, S100A16, IGFBP2, GABARAPL1, CFP, TXNIP, LGALS2, SYNE2, CLN8, ADPRM, COA6, IL7R, IRF4, IVNS1ABP, CCL3, NCR3, TNFAIP3, CRLF3, LTB, CD300C, FGR, ZC3H12A, ITGA1, LMNB1, SLC31A2, HSP90AA1, APOBEC3G, TRAF3, CD59, SNX20, DENND2D, TUBA1B, SCPEP1

Column: pcbi.1010761.s009.xlsx-Table_S1_Imm_GEMs-rank84
Genes (35): C1orf56, CD59, MAN1A1, BHLHE40, NFKB1, CD83, CXCR5, DUSP2, GATA3, FCER2, GPR183, CREM, CDKN2A, CTSD, CCDC88A, TAPBPL, OXNAD1, FCGR1A, SOD2, SOCS1, PRDM1, TMEM107, ADTRP, S100A9, GPR171, NCR3, CLEC2D, RPS6KA4, PRR5, SRGN, NIBAN2, NCOR2, JUNB, EGR1, CD300A

Column: pcbi.1010761.s009.xlsx-Table_S1_Imm_GEMs-rank85
Genes (26): PIK3R1, GSTP1, CSTB, NCF2, SPN, NRP2, NEXN, LMO2, LBH, LY96, CTSC, SAT1, ZNF703, PYHIN1, FCER1G, KIR2DL4, JMY, P4HA2, RAB27A, TCL1A, GLUL, LPL, ECM1, PREX1, ADM, IFITM3

Column: pcbi.1010761.s009.xlsx-Table_S1_Imm_GEMs-rank86
Genes (35): GZMB, ATF5, ETS2, TTC38, JAML, SLA, TXNDC11, TIMP1, TUBB, CD28, TTYH3, IL6ST, SH2B2, SIRPG, GSN, DNAJB1, OPN3, TRAF1, CD6, ALOX5, NCOR2, FHL1, KLF4, KRT14, F5, TESC, GNG7, ICA1, PPP1R14B, LAT2, JARID2, C1orf162, RAB1B, C5AR1, BEX4

Column: pcbi.1010761.s009.xlsx-Table_S1_Imm_GEMs-rank87
Genes (35): MOAP1, FUCA1, LBH, PLAC8, FCRL5, GTF3C1, ASAH1, MRC1, SLC39A8, MYO1F, SLC16A3, CTSC, MNDA, SLAMF1, FCMR, PPFIA1, ASF1A, CCL4L2, DUSP1, FTL, LTB, PTGS2, NPW, GASK1B, CORO7, C19orf38, DTNBP1, RANGRF, GADD45G, CSF1R, TOX, GCA, IVNS1ABP, C1QA, CREM

Column: pcbi.1010761.s009.xlsx-Table_S1_Imm_GEMs-rank88
Genes (32): CD3G, PECAM1, ENTPD1, CD40, NCF1, CAMK4, ISG15, MS4A6A, CDKN2D, H2AZ1, TP53INP1, GPR34, ISG20, PPIF, SLAMF7, ZNF281, ZEB2, THEMIS, HCK, NCOR2, IGFLR1, ATP1B1, SYTL3, SMCHD1, LYL1, CIITA, TOB1, C2, ATP1B3, PRDX1, IL13RA1, CTSS

Column: pcbi.1010761.s009.xlsx-Table_S1_Imm_GEMs-rank89
Genes (38): NINJ2, LYN, IL7R, COXFA4L3, MARCKSL1, IL18RAP, RAB8B, PRKCH, ANXA1, RASGRP1, FOSL2, CASP10, SH2D1A, APOBEC3C, MEF2A, SLA, IFI44, CITED2, TYMP, MT1X, SEL1L3, CCL4L2, SAMD4A, GPR155, TYROBP, RAB27A, MAPK14, CD300A, LAPTM4A, SYTL3, HVCN1, CD83, SH2D1B, ANKRD28, DNAJB1, IER5, TCOF1, LYPD2

Column: pcbi.1010761.s009.xlsx-Table_S1_Imm_GEMs-rank90
Genes (33): IFITM3, ZAP70, FOSL2, CTSL, DUSP4, LAT2, LPAR6, RNF130, CH25H, MYBL2, RESF1, C1orf162, PRDX1, PCED1B, LILRA2, S100A8, GZMH, NPC2, DPP4, CTSS, MT1E, ADM, MDK, TTN, ZEB2, ASGR1, TRIB1, TNFRSF18, DENND6B, ARL4C, CD52, SELENOM, RGS2

Column: pcbi.1010761.s009.xlsx-Table_S1_Imm_GEMs-rank91
Genes (34): DAPK2, RGS2, CCND2, SYTL3, DPYSL2, SAMSN1, MS4A1, PLK1, TIGIT, GCHFR, SMCHD1, CDKN1A, NCF1, CKLF, MCM7, PLEK, TIMP1, SIRPG, RIN3, DTHD1, TPPP3, CD300A, SIRAL2, LGALS3, NR4A1, TNFRSF1B, FCRL5, ANKRD28, CD27, IL1RN, AQP9, EBI3, SBF2, LDLRAD4

Column: pcbi.1010761.s009.xlsx-Table_S1_Imm_GEMs-rank92
Genes (35): ZAP70, PTGER4, CD3G, AFF3, S1PR5, PDGFA, RAB27A, SLC31A2, PRKCH, TREM2, RNF130, CCDC50, ANKRD28, CYSLTR1, TNFRSF9, LAPTM4A, SPOCK2, NUP214, RGL4, TSPAN13, CSTB, SLC2A3, IER2, SLC43A2, KCTD12, ISG20, LYZ, TSHZ2, MX1, AKNA, ABRAXAS1, PCID2, RNASE6, TUBB, ATP1B3

Column: pcbi.1010761.s009.xlsx-Table_S1_Imm_GEMs-rank93
Genes (36): FKBP11, PPFIA1, BEX2, GPX1, VCAM1, BIRC3, AP1S2, FABP5, TNF, MT1X, CSF2, PTGER2, DUSP6, TUBA1B, MYO1F, CDKN2D, KCTD12, JOSD1, SULT1A1, DUSP5, C12orf75, CSTB, IGLL5, NT5C3A, FGL2, HSP90AA1, ADRB2, TXNIP, OAS1, SATB1, LST1, PECAM1, SEMA4A, MX1, DNAJB1, ZAP70

Column: pcbi.1010761.s009.xlsx-Table_S1_Imm_GEMs-rank94
Genes (34): LGALS1, LBH, GLUL, HAVCR2, PSAP, CCDC50, ATF7IP2, KLF2, APOBEC3C, APP, FBLN7, SNX9, MXD1, CITED2, MAP3K8, PNOC, LYL1, TMPRSS11E, MDM4, TUBA1A, TBCD, FCRL3, NAMPT, RAB11FIP1, FGR, TIMP2, LYST, TFEB, CD55, NCOA3, SPN, REL, LGALS3, PPP1R35
